Paper: PMC10556724
Source: Rummagene, which extracts columns of genes from supplementary tables. Genes are given as human symbols even where the study used another organism, and not in the table's order.

Column: LSA-2023-02148_TableS2.xlsx-Sheet1-Table_S2_Primer_List
Genes (19): ACAT1, CS, GAPDH, HK2, IDH1, IDH2, IL6, LDHA, MAPK8, MDH1, MDH2, OGDH, PDK1, PFKFB3, PKM, PTGS2, SCO2, SDHB, UQCRB

Column: LSA-2023-02148_TableS1.xlsx-Table_S2-Unnamed_1
Genes (294): AKT1, AKT2, AKT3, ANGPT1, ANGPT2, ANGPT4, ARAF, AREG, ARRB1, ARRB2, ATF2, ATF4, BDNF, BRAF, CACNA1A, CACNA1B, CACNA1C, CACNA1D, CACNA1E, CACNA1F, CACNA1G, CACNA1H, CACNA1I, CACNA1S, CACNA2D1, CACNA2D2, CACNA2D3, CACNA2D4, CACNB1, CACNB2, CACNB3, CACNB4, CACNG1, CACNG2, CACNG3, CACNG4, CACNG5, CACNG6, CACNG7, CACNG8, CASP3, CD14, CDC25B, CDC42, CHUK, CRK, CRKL, CSF1, CSF1R, DAXX, DDIT3, DUSP1, DUSP10, DUSP16, DUSP2, DUSP3, DUSP4, DUSP5, DUSP6, DUSP7, DUSP8, DUSP9, ECSIT, EFNA1, EFNA2, EFNA3, EFNA4, EFNA4-EFNA3, EFNA5, EGF, EGFR, ELK1, ELK4, EPHA2, ERBB2, ERBB3, ERBB4, EREG, FAS, FASLG, FGF1, FGF10, FGF16, FGF17, FGF18, FGF19, FGF2, FGF20, FGF21, FGF22, FGF23, FGF3, FGF4, FGF5, FGF6, FGF7, FGF8, FGF9, FGFR1, FGFR2, FGFR3, FGFR4, FLNA, FLNB, FLNC, FLT1, FLT3, FLT3LG, FLT4, FOS, GADD45A, GADD45B, GADD45G, GNA12, GNG12, GRB2, HGF, HRAS, HSPA1A, HSPA1B, HSPA1L, HSPA2, HSPA6, HSPA8, HSPB1, IGF1, IGF1R, IGF2, IKBKB, IKBKG, IL1A, IL1B, IL1R1, IL1RAP, INS, INS-IGF2, INSR, IRAK1, IRAK4, JMJD7-PLA2G4B, JUN, JUND, KDR, KIT, KITLG, KRAS, LAMTOR3, MAP2K1, MAP2K2, MAP2K3, MAP2K4, MAP2K5, MAP2K6, MAP2K7, MAP3K1, MAP3K11, MAP3K12, MAP3K13, MAP3K14, MAP3K2, MAP3K20, MAP3K3, MAP3K4, MAP3K5, MAP3K6, MAP3K7, MAP3K8, MAP4K1, MAP4K2, MAP4K3, MAP4K4, MAPK1, MAPK10, MAPK11, MAPK13, MAPK14, MAPK3, MAPK7, MAPK8, MAPK8IP1, MAPK8IP2, MAPK8IP3, MAPK9, MAPKAPK2, MAPKAPK3, MAPKAPK5, MAPT, MAX, MECOM, MEF2C, MET, MKNK1, MKNK2, MRAS, MYC, MYD88, NF1, NFATC1, NFATC3, NFKB1, NFKB2, NGF, NGFR, NLK, NR4A1, NRAS, NTF4, NTRK1, NTRK2, PAK1, PAK2, PDGFA, PDGFB, PDGFC, PDGFD, PDGFRA, PDGFRB, PGF, PLA2G4A, PLA2G4B, PLA2G4C, PLA2G4D, PLA2G4E, PLA2G4F, PPM1A, PPM1B, PPP3CA, PPP3CB, PPP3CC, PPP3R1, PPP3R2, PPP5C, PRKACA, PRKACB, PRKACG, PRKCA, PRKCB, PRKCG, PTPN5, PTPN7, PTPRR, RAC1, RAC2, RAC3, RAF1, RAP1A, RAP1B, RAPGEF2, RASA1, RASA2, RASGRF1, RASGRF2, RASGRP1, RASGRP2, RASGRP3, RASGRP4, RELA, RELB, RPS6KA1, RPS6KA2, RPS6KA3, RPS6KA4, RPS6KA5, RPS6KA6, RRAS, RRAS2, SOS1, SOS2, SRF, STK3, STK4, STMN1, TAB1, TAB2, TAOK1, TAOK2, TAOK3, TEK, TGFA, TGFB1, TGFB2, TGFB3, TGFBR1, TGFBR2, TNF, TNFRSF1A, TP53, TRADD, TRAF2, TRAF6, VEGFA, VEGFB, VEGFC, VEGFD

Column: LSA-2023-02148_TableS1.xlsx-Table_S2-Unnamed_2
Genes (293): AKT1, AKT2, AKT3, ANGPT1, ANGPT2, ANGPT4, ARAF, AREG, ARRB1, ARRB2, ATF2, ATF4, BDNF, BRAF, CACNA1A, CACNA1B, CACNA1C, CACNA1D, CACNA1E, CACNA1F, CACNA1G, CACNA1H, CACNA1I, CACNA1S, CACNA2D1, CACNA2D2, CACNA2D3, CACNA2D4, CACNB1, CACNB2, CACNB3, CACNB4, CACNG1, CACNG2, CACNG3, CACNG4, CACNG5, CACNG6, CACNG7, CACNG8, CASP3, CD14, CDC25B, CDC42, CHUK, CRK, CRKL, CSF1, CSF1R, DAXX, DDIT3, DUSP1, DUSP10, DUSP16, DUSP2, DUSP3, DUSP4, DUSP5, DUSP6, DUSP7, DUSP8, DUSP9, ECSIT, EFNA1, EFNA2, EFNA3, EFNA4, EFNA5, EGF, EGFR, ELK1, ELK4, EPHA2, ERBB2, ERBB3, ERBB4, EREG, FAS, FASLG, FGF1, FGF10, FGF16, FGF17, FGF18, FGF19, FGF2, FGF20, FGF21, FGF22, FGF23, FGF3, FGF4, FGF5, FGF6, FGF7, FGF8, FGF9, FGFR1, FGFR2, FGFR3, FGFR4, FLNA, FLNB, FLNC, FLT1, FLT3, FLT3LG, FLT4, FOS, GADD45A, GADD45B, GADD45G, GNA12, GNG12, GRB2, HGF, HRAS, HSPA1A, HSPA1B, HSPA1L, HSPA2, HSPA6, HSPA8, HSPB1, IGF1, IGF1R, IGF2, IKBKB, IKBKG, IL1A, IL1B, IL1R1, IL1RAP, INS, INS-IGF2, INSR, IRAK1, IRAK4, JMJD7-PLA2G4B, JUN, JUND, KDR, KIT, KITLG, KRAS, LAMTOR3, MAP2K1, MAP2K2, MAP2K3, MAP2K4, MAP2K5, MAP2K6, MAP2K7, MAP3K1, MAP3K11, MAP3K12, MAP3K13, MAP3K14, MAP3K2, MAP3K20, MAP3K3, MAP3K4, MAP3K5, MAP3K6, MAP3K7, MAP3K8, MAP4K1, MAP4K2, MAP4K3, MAP4K4, MAPK1, MAPK10, MAPK11, MAPK13, MAPK14, MAPK3, MAPK7, MAPK8, MAPK8IP1, MAPK8IP2, MAPK8IP3, MAPK9, MAPKAPK2, MAPKAPK3, MAPKAPK5, MAPT, MAX, MECOM, MEF2C, MET, MKNK1, MKNK2, MRAS, MYC, MYD88, NF1, NFATC1, NFATC3, NFKB1, NFKB2, NGF, NGFR, NLK, NR4A1, NRAS, NTF4, NTRK1, NTRK2, PAK1, PAK2, PDGFA, PDGFB, PDGFC, PDGFD, PDGFRA, PDGFRB, PGF, PLA2G4A, PLA2G4B, PLA2G4C, PLA2G4D, PLA2G4E, PLA2G4F, PPM1A, PPM1B, PPP3CA, PPP3CB, PPP3CC, PPP3R1, PPP3R2, PPP5C, PRKACA, PRKACB, PRKACG, PRKCA, PRKCB, PRKCG, PTPN5, PTPN7, PTPRR, RAC1, RAC2, RAC3, RAF1, RAP1A, RAP1B, RAPGEF2, RASA1, RASA2, RASGRF1, RASGRF2, RASGRP1, RASGRP2, RASGRP3, RASGRP4, RELA, RELB, RPS6KA1, RPS6KA2, RPS6KA3, RPS6KA4, RPS6KA5, RPS6KA6, RRAS, RRAS2, SOS1, SOS2, SRF, STK3, STK4, STMN1, TAB1, TAB2, TAOK1, TAOK2, TAOK3, TEK, TGFA, TGFB1, TGFB2, TGFB3, TGFBR1, TGFBR2, TNF, TNFRSF1A, TP53, TRADD, TRAF2, TRAF6, VEGFA, VEGFB, VEGFC, VEGFD
